Gene lists read by software from the paper's tables and supplementary files (Rummagene). Names were converted to human gene symbols, whatever the organism studied; row order is not kept.

Genes (101): PEX1, TCF19, LRSAM1, DBNL, RANBP9, BTF3L4, RANBP10, TADA2A, SACS, AQR, EYA3, PSMA1, IFNG, CSNK2A1, GTF2H2, EID1, BTBD1, CD70, PSMA2, UBE3C, NR2F2, SAXO6, TOMM70, SLC25A12, PSMD6, RBBP4, NR3C1, HSP90AA1, RTF1, RARA, POLR2B, UFD1, MXD1, IRF1, HDAC1, UNC45A, PSMA6, DKC1, UBE2L6, NDUFAF1, ZNF292, ADAM10, HNRNPD, CUL5, PHKG1, ERCC8, HECTD2, LSM1, EIF3J, DYRK1A, UBE3A, SPINK1, SIN3B, KPNA3, TXNL1, UBE2G1, ZNFX1, GTF2H4, PSMD14, PTEN, ITGA4, CD47, UBE2L3, HIVEP1, UBE2E1, IFNB1, LSM5, DR1, BLK, USP14, MAX, AR, RFXAP, TNPO3, PHKG2, SESN1, UBQLN2, NOMO2, IPO11, IFNAR2, SIN3A, SUMO1, PDE1B, PMS1, RBBP7, TCF12, SRP14, TERT, PTGES3, DHPS, MAPK6, DDX39B, HECTD4, CTBP1, SAP18, WT1, PGR, HDAC2, SAP30, UBE2D1, TALDO1
Column: Table_1.XLSX-genemania-genes_5-Table_S1_The_list_of_genes_most_related_to_UBE3A
Caption: co-expression, colocalization, pathway, genetic interactions, shared protein domains and others (Supplementary Figure 1 and **Supplementary Table 1**)  The list of genes most related to UBE3A  Click here for additional data file

Paper: PMC8113777
